Source: Rummagene, which extracts columns of genes from supplementary tables. Genes are given as human symbols even where the study used another organism, and not in the table's order.

Genes (16): CAMK2B NRG1 TPH1 CACNA1C KDSR COMT HTR2A PIK3R1 GRIA3 MAPK10 GALC DISC1 LAMA2 THY1 DRD2 BDNF
Column: fnins-17-1297155.nxml--Unnamed_0
Caption: and we use the FSN-MM method for each SNP in the entire genotype dataset. **Table 5**  Regression performance on multiple SNPsTPH1PIK3R1DISC1COMTHTR2ABDNFCACNA1CCAMK2BGALCNRG1MAPK10KDSRDRD2LAMA2GRIA3THY1

Paper: PMC10702989
